Paper: PMC10976329
Source: Rummagene, which extracts columns of genes from supplementary tables. Genes are given as human symbols even where the study used another organism, and not in the table's order.

Column: cbm-21-252-s001.pdf-5-Cohort_Tumor_type
Genes (22): APOL3, CD109, CD2, CD274, ETV7, FOSB, FYB1, GBP5, GRB14, IDO1, IFI44L, ITGAL, KIF26A, KLHDC7B, LRP4, MFAP5, MX1, OLFM4, PI15, PRAME, RAC2, TSPAN7

Column: cbm-21-252-s001.pdf-6-Gene_symbol
Genes (27): ADAMTS4, ANXA1, CCL5, CLDN10, CXCL10, CXCL9, CYP2B6, EGFR, EGR1, ESR1, GABBR1, IDO1, IFI44L, IFIT1, IKZF3, LATS2, NAT1, NLRC5, OAS2, OR2I1, PPP1R1A, PRICKLE1, PTPRC, RSAD2, SLAMF7, SP140L, TAFA5

Column: cbm-21-252-s001.pdf-7-MMR
Genes (5): MLH1, MSH2, MSH6, PMS1, PMS2

Column: cbm-21-252-s001.pdf-7-HR
Genes (9): BRCA1, MRE11, NBN, RAD50, RAD51, RAD51B, RAD51D, RAD52, RAD54L

Column: cbm-21-252-s001.pdf-7-FA
Genes (7): BLM, BRCA2, BRIP1, FANCA, FANCC, PALB2, RAD51C

Column: cbm-21-252-s001.pdf-7-Checkpoint
Genes (5): ATM, ATR, CHEK1, CHEK2, MDC1
